Paper: PMC9886283 (part 69 of 238)
Gene lists read by software from the paper's tables and supplementary files (Rummagene). Names were converted to human gene symbols, whatever the organism studied; row order is not kept.

Column: Table1.XLSX-target_module_up_symbol-Unnamed_249
Caption: Click here for additional data file
Genes (1933): AAK1 AAMDC AARS1 AASDHPPT AATF ABCC10 ABCC5 ABCD1 ABCE1 ABCF1 ABCF3 ABCG2 ABHD11 ABHD3 ABHD4 ABHD6 ABTB2 ACAA1 ACAD8 ACAN ACBD4 ACLY ACOT7 ACOT9 ACOX1 ACSM3 ACSM5 ACTA2 ACTR5 ACVRL1 ADAM10 ADAM17 ADAM30 ADAT1 ADGRE5 ADGRG2 ADGRL4 ADI1 ADNP2 ADO ADRB2 ADTRP AFF1 AFG3L2 AGFG2 AGL AGPAT4 AGR2 AHCYL2 AIRIM AK1 AK2 AKAP1 AKAP6 AKAP7 AKAP8 AKR1C3 AKR7A3 ALAS1 ALDH1B1 ALDH3B2 ALDOC ALG5 ALKBH1 ALOXE3 AMBRA1 AMD1 AMDHD2 AMPD2 AMT ANAPC1 ANAPC15 ANGEL1 ANGPTL2 ANKFY1 ANKMY1 ANKRA2 ANKRD10 ANKRD12 ANKRD27 ANO1 ANP32E ANXA5 ANXA6 ANXA7 AOC2 AP1G1 AP2B1 AP2M1 AP2S1 AP3D1 AP3S1 AP4E1 AP4M1 AP4S1 APBB2 APC2 APOBEC2 APOE APOL2 APOL6 APPBP2 APRT AQP7 ARC ARFIP2 ARHGAP19 ARHGAP24 ARHGAP32 ARHGDIB ARHGEF4 ARID5B ARK2N ARL14 ARL4C ARL6IP4 ARL6IP5 ARMCX4 ARPC1B ARPC5 ARPC5L ARPP19 ARSA ASB8 ASF1B ASNS ASPN ATAD2 ATAD3A ATF3 ATG101 ATG13 ATG2A ATG4A ATIC ATP11B ATP1A3 ATP1B2 ATP1B3 ATP2C1 ATP5PB ATP6V0B ATP6V0E2 ATP6V1C1 ATP8B2 ATPAF2 ATRN AURKB AUTS2 AXIN1 B3GALT2 B4GALT3 B4GAT1 B9D1 BAALC BACE2 BAIAP3 BAMBI BCAP29 BCKDK BCL11A BCL7B BCLAF1 BDH2 BEND5 BEST1 BET1 BET1L BEX4 BHLHE40 BIN1 BIN3 BIRC5 BLMH BLNK BLTP2 BMP4 BMPR1A BNIP3 BNIP3L BRINP2 BRWD1 BTBD1 BTG2 BUB1B BUB3 BYSL C11orf58 C19orf53 C1RL C1orf174 C2CD2 C2CD2L C2CD3 C2orf42 C5 C5orf22 CA5B CAB39 CAB39L CACNA1I CACNA2D2 CACNB4 CACYBP CAD CADM1 CADM3 CALCOCO1 CALCOCO2 CALM3 CALU CAMK1D CAND1 CAP2 CAPG CAPN1 CARD9 CARTPT CASC3 CASP10 CASP2 CASP3 CASP7 CAT CBFA2T3 CBFB CBR1 CBR3 CCDC134 CCDC15 CCDC177 CCDC86 CCDC92 CCL2 CCNA1 CCNA2 CCNB2 CCND1 CCND3 CCNF CCNG2 CCNT1 CCP110 CCR4 CCT4 CCT6B CCT8 CD151 CD19 CD27 CD320 CD40 CD47 CD55 CD59 CDA CDC23 CDC25A CDC25B CDC34 CDC42EP1 CDC42EP4 CDC73 CDCA4 CDCP1 CDH13 CDH2 CDK1 CDK14 CDK19 CDK2 CDK3 CDK5 CDK5R1 CDK6 CDK7 CDKN1A CDR2L CDV3 CDYL CEACAM1 CEBPA CEBPD CEBPZ CEMIP2 CENPE CEP162 CEP68 CEP83 CERK CES1 CFAP410 CFLAR CGRRF1 CHAD CHD5 CHD7 CHEK2 CHERP CHKB CHMP4A CHN1 CHP1 CHPF CHPF2 CHPT1 CHST7 CIAO3 CIB1 CIRBP CISD1 CIT CKAP5 CLCN2 CLCN6 CLIP3 CLN8 CLPX CLSTN2 CNGA1 CNKSR1 CNNM1 CNNM2 CNNM4 CNOT2 CNOT6 CNOT7 CNPY3 CNR2 COA7 COBL COL1A1 COL5A3 COL7A1 COL9A2 COLGALT1 COMMD4 COPB2 COPS5 COQ10B COQ8A CORIN COX15 COX7A1 CPLANE1 CPNE3 CPSF4 CPVL CREB3 CREB3L2 CRELD2 CRHR1 CRIP1 CRK CROT CRTAP CSF1 CSNK1E CST3 CST6 CSTA CSTB CTDSP1 CTLA4 CTNNAL1 CTNNBIP1 CTPS1 CTRL CTSA CTSC CTSF CTSH CTSS CTSW CUEDC2 CUL9 CUX1 CXCL12 CXCL2 CXCL9 CXCR4 CYB5R1 CYB5R2 CYP2D6 CYP2J2 CYP39A1 CYP7A1 CYTH1 CYTH2 DAAM2 DAG1 DAPK2 DAXX DBF4 DBF4B DCAF11 DCHS1 DCLRE1C DCP2 DCPS DCTN5 DCX DDAH2 DDB2 DDIT3 DDIT4 DDR1 DDR2 DDRGK1 DDX10 DDX24 DDX39A DDX42 DECR1 DEK DELE1 DENND2D DENND4A DENND5A DENR DFFA DFFB DGCR2 DGKG DGKI DHDDS DHRS12 DHRS7B DHX15 DHX34 DHX58 DKC1 DLD DLGAP4 DLGAP5 DMAC2L DMTF1 DNAAF2 DNAI4 DNAJA2 DNAJB1 DNAJB2 DNAJB9 DNAJC10 DNAJC11 DNAJC15 DNASE1 DNASE2 DNM1 DNMT1 DOCK1 DOP1A DPEP2 DPF1 DPF2 DPH5 DPP4 DR1 DRAP1 DSG2 DTX4 DUS4L DUSP3 DUSP4 DUSP7 DUSP8 DYNC1LI1 DYNC2H1 DYNLT3 DYRK1B DYRK3 E2F2 E2F4 E4F1 EAPP EBLN2 EBNA1BP2 EBP ECD ECH1 ECHS1 EDC3 EDEM1 EEF1AKMT3 EEF1B2 EEIG1 EFCAB11 EFEMP2 EFNA5 EFNB1 EGF EGFR EGLN1 EGLN3 EGR1 EHMT1 EIF2S1 EIF2S2 EIF3J EIF4EBP1 EIF4G1 ELAVL3 ELF4 ELMO2 ELOVL6 EMC8 EML1 EML3 EMSY ENDOG ENO1 ENPEP ENTPD7 ENTREP2 EPOR EPRS1 ERAP2 ERBB2 ERBB3 ERBB4 ERG28 ERGIC2 ERGIC3 ERI2 ERLIN1 ERO1A ETFB ETNK1 EVL EXOSC7 EXOSC8 EXOSC9 EXT1 EYA1 EZH2 FABP7 FADS1 FAIM FAM110B FAM124B FAM20B FAM216A FAM50A FAM8A1 FANCE FAS FASTKD2 FAT1 FAU FBXL7 FBXO11 FBXO7 FCRL2 FDFT1 FEN1 FEZ2 FFAR3 FGFR2 FGFR3 FHIP2B FHL2 FICD FIS1 FKBP14 FKBP3 FLT1 FLT3 FMO4 FOLR3 FOXC2 FOXJ1 FOXJ3 FOXO3 FOXO4 FPGT FRAT1 FRMD4A FRS2 FRY FRYL FRZB FSD1 FUBP1 FUCA1 FUT9 FXR2 FZD4 FZD6 FZD7 GAA GAB1 GABARAPL2 GABPA GABPB1 GABRA1 GABRP GAD2 GADD45A GADD45B GALNT7 GARRE1 GATA3 GATD3 GBP2 GCC2 GCK GCKR GCLC GDAP2 GDI1 GDPD5 GET1 GFOD1 GFPT1 GFUS GGCX GHR GINS1 GINS2 GJC1 GLI2 GLIPR1 GLOD4 GLRX GLRX5 GLT8D2 GLYR1 GNA13 GNA15 GNAI1 GNAO1 GNAQ GNB5 GNG4 GNL3 GNL3L GNPDA1 GNS GOLGA4 GOLT1B GPATCH8 GPC1 GPD1L GPER1 GPI GPN3 GPNMB GPR143 GPR162 GPR176 GPR183 GPRASP1 GPRIN2 GRB10 GRIK4 GRIN1 GRK3 GRK5 GRM3 GRM5 GRP GRPEL1 GSDMB GSR GSS GSTM2 GSTZ1 GTF2E2 GTF2H5 GTF3C2 GTPBP4 GUF1 GUSB GYG1 GYS1 H1-2 H2AC18 H2AX H2BC12 H2BC21 H2BC5 H6PD HAUS4 HBP1 HDAC1 HDAC2 HDAC6 HDDC2 HDGF HDHD3 HEATR6 HERC2 HERC3 HERC6 HES1 HES2 HEXA HEXB HEY1 HHAT HIC1 HIF3A HIGD1B HINFP HIPK2 HK1 HLA-C HLA-DRA HLA-F HMBS HMGA2 HMGCR HMGCS1 HMOX1 HNRNPA1 HNRNPA2B1 HNRNPC HNRNPF HOMER2 HOMER3 HOOK2 HOXA5 HOXC6 HOXD10 HP HPCAL1 HPD HPS1 HRH3 HS2ST1 HS3ST1 HS6ST1 HSBP1 HSD17B10 HSD17B6 HSPA1A HSPA1L HSPA6 HSPB8 HSPD1 HTR1E HYOU1 IARS2 ICAM1 ICAM3 ICAM5 ICMT ICOSLG ID2 IDE IDI1 IDO1 IDS IFI27 IFI35 IFRD1 IFT122 IFT38 IFT81 IGF2R IGFBP7 IGSF1 IKBKB IKBKE IKZF1 IKZF5 IL10RB IL13RA1 IL1B IL1R1 IL1RAPL1 IL27RA IL36R IL4R IL7 IMP3 IMPDH2 ING2 INPP1 INPP4A INPP4B INPP5A INPP5D INPP5E INSIG1 INSIG2 INTS11 INTS3 IQSEC2 IRAK1 IRAK3 IRAK4 IRF9 IRX4 ISG20 ISLR IST1 ISYNA1 ITGA2 ITGAE ITM2B ITPKB ITSN2 IZUMO4 JADE2 JAG2 JAM2 JCHAIN JMJD6 KATNIP KCNA1 KCNAB3 KCNC4 KCND1 KCNH6 KCNIP2 KCNJ4 KCNJ6 KCNK1 KCNK10 KCTD12 KCTD20 KCTD3 KCTD5 KCTD7 KDELR2 KDELR3 KDM3A KDM4C KDM5A KDM5B KDM5C KDM6B KEAP1 KHDC4 KHDRBS1 KHDRBS2 KIAA0753 KIDINS220 KIF17 KIF18A KIF23 KIF2C KIF3A KIF5C KIFC1 KIN KIT KLF11 KLF9 KLHDC2 KLHL21 KLHL7 KLHL9 KLK10 KLKB1 KPNA4 KREMEN2 KRT32 KRT37 KRT6A KYNU LAMA3 LAMA4 LAMC1 LAMC3 LASP1 LAX1 LBR LCMT2 LCN2 LDB3 LGI1 LGMN LGR4 LHPP LIG1 LINS1 LIPA LMOD1 LONP1 LOXL1 LPAR6 LPCAT4 LPGAT1 LPL LRP1 LRP10 LRP12 LRP2BP LRPAP1 LRRC17 LRRC32 LRRK1 LSM2 LSM3 LSM4 LSM6 LSS LTF LUC7L2 LY6G6C LY6H LY96 LYN LYPLA1 LYRM1 LZTFL1 MACF1 MACROH2A2 MAEA MAGEL2 MAL MALT1 MAML1 MAMLD1 MAN2B1 MAN2C1 MANBA MAP1LC3B MAP2K5 MAP3K11 MAP3K13 MAP3K9 MAP4K5 MAP7D1 MAPK1 MAPK11 MAPK1IP1L MAPK7 MAPK8IP2 MAPKBP1 MAPRE2 MARCKSL1 MAST2 MBD1 MBOAT7 MBTPS1 MCCC2 MCM10 MCOLN1 MDC1 MDH1 ME2 MED1 MED24 MEF2A MEF2C MEGF8 MELK METAP1 METTL18 METTL3 METTL8 MGAT3 MGAT4B MGST2 MICA MICALL1 MIER2 MINDY1 MKLN1 MKNK1 MKNK2 MLEC MLLT11 MLYCD MMP1 MMP9 MMS19 MMUT MNAT1 MOK MON2 MORC3 MPDU1 MPPED1 MPPED2 MPV17 MPZL1 MRPL17 MRPL24 MRPL39 MRPL46 MRPL9 MRPS11 MRPS16 MRPS31 MRPS33 MRPS35 MRPS7 MS4A2 MSL1 MSRA MT3 MTCL2 MTF2 MTHFD2 MTM1 MTMR2 MTOR MTSS2 MVK MVP MX1 MXRA8 MYB MYBL2 MYCBP MYCBP2 MYCL MYL12A MYL5 MYLK MYO10 MYO16 MYO6 MYRF MYT1L MZF1 NAA15 NAA16 NAA35 NAA50 NAMPT NAPG NARS2 NASP NAT9 NBR1 NCAPG2 NCAPH NCBP3 NCF2 NCOA3 NCOR2 NDC1 NDST3 NDUFA10 NDUFAB1 NDUFAF4 NDUFB3 NDUFS1 NECTIN1 NEK1 NEO1 NET1 NEU3 NFATC2IP NFATC3 NFATC4 NFIL3 NFKB2 NFKBIA NFKBIB NFKBIE NFKBIL1 NFS1 NFYB NHERF2 NHLH1 NHLH2 NIPSNAP1 NIT2 NKIRAS2 NLGN3 NMB NMD3 NME3 NME4 NMT1 NNT NOLC1 NOP16 NOS3 NOVA2 NPC1 NPEPPS NPM1 NPM3 NPR3 NPTN NPY NQO1 NR1H2 NR2C2 NRAS NRCAM NRDC NRG2 NSA2 NSF NSG2 NSUN3 NTHL1 NTRK2 NUCKS1 NUDT9 NUFIP1 NUP42 NUP54 NUP58 NUP62 NUP88 NXF1 NXPH3 OAS2 OAS3 OGFOD1 OGFOD2 OMD OPTN OR10H3 ORAI3 ORMDL2 OSBPL2 OSER1 OSGIN1 OSGIN2 OSR2 OSTM1 OTUB1 P4HA1 P4HA2 P4HTM PA2G4 PACSIN3 PAFAH1B1 PAFAH1B3 PAFAH2 PAK1 PAK4 PAK5 PANK3 PARD6A PARL PARP1 PARP16 PARP6 PAXBP1 PCBP4 PCCA PCDH7 PCMT1 PCNA PCNP PCNT PCNX1 PCNX2 PDCD6 PDE1A PDE6D PDE9A PDGFA PDHX PDIA5 PDK2 PDK3 PDLIM3 PDS5A PEBP1 PECR PENK PEX1 PEX11A PEX13 PFAS PFKFB4 PFKP PGAM1 PGAP1 PGK1 PGM1 PGPEP1 PHC1 PHF1 PHGDH PHKB PHKG2 PHLDA3 PHYHIP PI4K2A PIAS4 PIGB PIGO PIGP PIK3C2B PIK3C3 PIK3CA PIK3R3 PIP4K2B PIP5K1A PKD1 PKD2 PKN1 PKN2 PKP2 PLA2G12A PLA2G15 PLA2G3 PLA2G4A PLA2G7 PLAT PLAU PLAUR PLCB3 PLCE1 PLCG2 PLD2 PLEC PLEK2 PLEKHG6 PLEKHJ1 PLOD3 PLS1 PLS3 PLSCR1 PMAIP1 PMEPA1 PMPCB PNISR PNKP PNOC POF1B POFUT2 POLA1 POLD1 POLD2 POLD3 POLE2 POLR1C POLR2K POLR3G POMGNT1 POMP POMT1 POP1 POP4 POP5 POP7 POU6F1 PPA2 PPARA PPARD PPARG PPBP PPIA PPIC PPIE PPIH PPM1D PPP1R10 PPP1R13B PPP1R13L PPP1R15A PPP1R7 PPP1R8 PPP2CB PPP2R3C PPP2R5B PPP4R2 PPP5C PPP6R3 PRDM13 PRDX4 PREPL PRIM1 PRKAB2 PRKAG2 PRKCH PRKCQ PRKD2 PRKX PRLR PRMT5 PROX1 PRPF3 PRPF31 PRPS2 PRPSAP2 PRR14 PRR15L PRR3 PRRC1 PRSS21 PRSS23 PRSS8 PRUNE1 PSAT1 PSMA1 PSMA3 PSMB1 PSMB3 PSMB4 PSMC2 PSMC4 PSMD10 PSMD13 PSMD2 PSMD9 PSMF1 PTAFR PTGES PTGS1 PTGS2 PTK2B PTP4A1 PTPN1 PTPN11 PTPN12 PTPN14 PTPN21 PTPN7 PTPRH PTPRT PTTG1 PWP2 PXMP2 PXN PYCR1 PYGB PYGL QRICH1 QTRT2 R3HCC1L RAB11B RAB11FIP2 RAB13 RAB15 RAB20 RAB21 RAB27A RAB31 RAB4A RAB6A RABIF RACGAP1 RAD1 RAD21 RAD51 RAD51AP1 RAD51D RAD52 RADX RAE1 RALA RALY RAMP1 RAMP2 RAMP3 RANBP10 RANGAP1 RAP1A RAP1GAP RAPGEF3 RASA1 RASGRP2 RASL11B RBBP6 RBFOX1 RBKS RBM14 RBM15B RBM41 RBM6 RBM8A RCBTB2 REEP2 REEP4 REEP5 RELA RELB REM1 RER1 RERE REX1BD RFNG RFPL2 RFXANK RGN RGS11 RGS2 RGS20 RGS3 RHBDD3 RHOT1 RIC8A RIF1 RIGI RIMS3 RIN3 RIOK3 RIPK1 RIT2 RLF RLIG1 RLN2 RMC1 RMND5A RNASEH1 RNASEH2A RNF11 RNF208 RNF6 RNH1 RNMT ROBO4 ROGDI ROM1 RORA RORC RPA1 RPA2 RPA3 RPE RPGR RPL10 RPL27 RPL34 RPL36AL RPL39L RPP30 RPP38 RPP40 RPS15A RPS16 RPS6KB1 RPS9 RPSA RRM1 RRP1B RRP8 RRP9 RRS1 RSAD2 RSU1 RTRAF RUFY1 RUNX1T1 RUNX2 RUSC1 RUVBL1 RWDD1 RXRA RXRG RXYLT1 RYR3 S100A11 S1PR5 SACK1E SACM1L SACS SAMM50 SAP130 SAP18 SAP30 SATB1 SCAF11 SCAPER SCARB1 SCCPDH SCD SCN7A SCN8A SCNM1 SCP2 SCRN1 SCRN3 SDC3 SDHB SDR39U1 SDS SEC13 SEC23IP SEC24C SEC24D SEC61A2 SEC63 SELL SEMA3G SERBP1 SERPINA1 SERPINB6 SERPINH1 SERTAD3 SESN1 SETD3 SETD5 SETD6 SETX SEZ6L SF3B1 SFPQ SFT2D2 SFXN1 SGCA SGCB SGF29 SGTA SH2D2A SH3BGRL SH3BP5 SH3GL3 SH3GLB1 SHARPIN SHC1 SHISAL1 SHLD2 SHMT1 SIDT2 SIGLEC8 SIGLEC9 SIK3 SIRT4 SIVA1 SKIC2 SKIC8 SLC10A3 SLC11A2 SLC15A1 SLC15A3 SLC1A4 SLC22A3 SLC25A1 SLC25A20 SLC25A38 SLC25A46 SLC27A3 SLC2A6 SLC31A2 SLC35A3 SLC35B1 SLC37A4 SLC38A10 SLC38A7 SLC3A2 SLC44A1 SLC48A1 SLC49A3 SLC4A1AP SLC6A9 SLC7A11 SLC8A2 SLCO3A1 SMAD3 SMAD9 SMARCA4 SMARCB1 SMARCD2 SMARCE1 SMC4 SMG1 SMG5 SMIM7 SMNDC1 SNAI2 SNAP25 SNAPC1 SNAPC4 SNCG SND1 SNED1 SNRPC SNRPD1 SNRPE SNRPF SNRPG SNRPN SNU13 SNX1 SNX11 SNX13 SNX16 SNX27 SNX6 SOCS2 SORBS2 SORD SOS1 SOX13 SOX2 SOX21 SP100 SPAG4 SPAG5 SPAG7 SPATA2L SPATA6 SPATA7 SPDEF SPDL1 SPEG SPINT1 SPN SPP1 SPTLC2 SQLE SQOR SQSTM1 SRC SRP54 SRP72 SRPK1 SRR SRSF3 SS18L2 SSB SSBP2 SSBP3 SSX7 ST3GAL1 ST3GAL5 ST6GALNAC2 ST8SIA3 STAB1 STAMBP STAP2 STARD13 STAT2 STAU2 STEAP1 STIMATE STK10 STMN1 STOM STOML1 STS STT3A STX12 STX4 STXBP1 STYK1 SUB1 SUGP1 SULT1A2 SULT1B1 SUMO3 SUPT4H1 SUPT6H SUV39H1 SV2B SYF2 SYK SYNE2 SYNGR1 SYNGR3 SYT5 TACC3 TAF11 TAL1 TAOK2 TAP1 TARS2 TASL TATDN2 TBC1D2B TBC1D30 TBC1D31 TBCC TBL1XR1 TBP TBR1 TBX19 TBX2 TBX6 TBXA2R TCERG1 TCTA TCTN1 TDP2 TEAD3 TECR TENM3 TERF1 TERF2IP TERT TESK1 TET3 TF TFAP2C TFCP2 TFDP2 TGFBR2 THAP3 THAP4 THBS1 THBS2 THOC1 THRAP3 TICAM1 TIMELESS TIMM22 TIMM23 TIMP2 TIPARP TIPIN TJP1 TK1 TLCD3A TLE1 TLN2 TLR5 TM6SF1 TM7SF2 TMCC2 TMED10 TMED2 TMED5 TMEFF1 TMEM109 TMEM132A TMEM135 TMEM161A TMEM168 TMEM176A TMEM183A TMEM242 TMEM259 TMEM40 TMEM50A TMEM63A TMEM97 TMPO TMX1 TNC TNFAIP2 TNFAIP3 TNFRSF21 TNFRSF4 TNRC6B TNXB TOB2 TOLLIP TOM1 TOP2B TOP3A TOR3A TP53BP1 TP53I3 TP73 TPD52L1 TPM1 TPO TPX2 TRABD TRAF1 TRAF3IP2 TRAK2 TRAM1 TRANK1 TRAPPC10 TRAPPC6A TRAPPC9 TREM1 TRHDE TRIAP1 TRIM13 TRIM22 TRIM23 TRIM31 TRIM33 TRIM45 TRIM46 TRIM52 TRIM66 TRIP11 TRIP6 TRMT61A TRO TSC2 TSC22D2 TSC22D3 TSC22D4 TSKS TSNAXIP1 TSPAN4 TSPAN6 TSPAN7 TSPAN8 TSPYL4 TSR1 TST TTBK2 TTC13 TTC19 TTC22 TTC3 TTC33 TTLL1 TUBA8 TUBB TUBG1 TUBGCP5 TUFT1 TULP3 TUT4 TWSG1 TXLNA TXN2 TYRO3 UBA52 UBE2A UBE2E1 UBE2K UBE2M UBE2Q1 UBE2S UBE3B UBE3C UBQLN2 UBR2 UBR7 UCHL5 UFM1 UGGT2 ULK1 UMPS UPP1 UQCRB UQCRQ UROD USO1 USP1 USP10 USP11 USP16 USP2 USP21 USP22 USP27X USP46 USP6NL USP7 UTP14A UTP25 VAC14 VAMP8 VAPB VAT1 VAV2 VGLL4 VILL VIPAS39 VPS28 VPS4A VPS9D1 VRK1 WASF3 WASHC3 WASHC4 WBP4 WDR1 WDR12 WDR13 WDR41 WDR45 WDR45B WDR46 WDR47 WDR7 WDTC1 WFS1 WIF1 WIZ WNT5B WSB2 WWP1 XAF1 XBP1 XPA XPO7 XPOT XRCC4 XRCC5 YAF2 YAP1 YBX1 YEATS2 YIPF4 YLPM1 YTHDC1 ZBED8 ZBTB22 ZBTB38 ZC3H12A ZC3H13 ZC3H7B ZCCHC24 ZDHHC11 ZDHHC4 ZER1 ZFAND1 ZFP36 ZFPL1 ZFPM2 ZFR2 ZFTRAF1 ZFYVE26 ZKSCAN1 ZKSCAN8 ZMIZ1 ZMYM2 ZNF107 ZNF112 ZNF148 ZNF154 ZNF212 ZNF222 ZNF235 ZNF248 ZNF253 ZNF266 ZNF277 ZNF3 ZNF318 ZNF337 ZNF34 ZNF350 ZNF365 ZNF385D ZNF394 ZNF451 ZNF500 ZNF562 ZNF614 ZNF688 ZNF711 ZNF75D ZNF804A ZNF839 ZNHIT6 ZWILCH ZXDC

Column: Table1.XLSX-target_module_up_symbol-Unnamed_250
Caption: Click here for additional data file
Genes (1659): AAMDC AARS1 ABCA7 ABCB6 ABCC1 ABCC2 ABCC3 ABCC5 ABCC6 ABCD1 ABCE1 ABCG2 ABHD14A ABHD17B ABHD4 ABHD6 ABR ABT1 ACAA1 ACACA ACAD10 ACAT2 ACLY ACOT11 ACOT13 ACTMAP ACTR1B ACTR5 ACVR2A ADA2 ADAM10 ADAM9 ADAT1 ADCY1 ADGRE5 ADI1 ADO ADRA2C ADRB2 AFF4 AFG3L2 AGFG1 AGGF1 AGL AGR2 AHNAK AHNAK2 AK1 AKAP7 AKAP8 AKAP8L AKR7A2 AKT1 ALDH1B1 ALDH6A1 ALDOC ALG8 AMD1 AMDHD2 AMPD1 ANAPC2 ANG ANGEL1 ANGPTL2 ANKMY1 ANKRD10 ANKRD2 ANO2 ANP32B ANXA7 ANXA9 AP1G1 AP1G2 AP2B1 AP3D1 APBB1 APBB2 APLNR APLP1 APOE APPBP2 APRT ARFGEF1 ARHGAP10 ARHGAP44 ARHGAP5 ARHGDIA ARHGEF16 ARHGEF2 ARHGEF4 ARHGEF5 ARID1A ARID5B ARK2N ARL4C ARL6IP1 ARL6IP4 ARL6IP5 ARMCX4 ARMCX6 ARPC1B ARPC5L ARPP19 ARSB ARSD ART4 ASAH1 ASAP2 ASF1B ASIC2 ASNS ASPH ASPM ATF3 ATP11B ATP13A2 ATP13A3 ATP1B1 ATP1B2 ATP2B4 ATP5MC3 ATP5ME ATP5MF ATP5PB ATP5PO ATP6AP1 ATP6V0A1 ATP6V0B ATP6V0E1 ATP6V1B2 ATP6V1C1 ATP6V1E1 ATRAID AURKB AUTS2 AVPR1A AXIN1 B3GALT2 B4GALT3 B4GALT7 B4GAT1 BACE2 BAD BAIAP3 BAMBI BBLN BBS9 BCL7B BCL9 BCLAF1 BDH1 BECN1 BEND5 BICRA BIRC5 BLMH BLTP2 BLVRA BMP4 BNIP3 BNIP3L BPGM BRCA1 BST2 BUB1 BUB1B BUB3 BZW2 C10orf88 C11orf24 C1QA C1orf21 C2 C2CD2 C2CD2L C2orf68 C5 CA4 CA6 CA9 CABYR CACNA1I CACNG2 CACNG4 CALCOCO1 CALCRL CALD1 CALU CAMK1 CAMK1G CAPN10 CAPNS1 CARD10 CARMIL1 CASC3 CASP10 CASP2 CASP7 CASS4 CAT CBFB CBLB CBS CBX1 CCDC186 CCDC22 CCDC28A CCDC59 CCDC85B CCDC86 CCDC92 CCKBR CCL2 CCNA1 CCNA2 CCNB2 CCNC CCND1 CCND3 CCNE1 CCNF CCP110 CCR1 CCT6B CCT7 CD151 CD59 CD74 CDADC1 CDC14A CDC16 CDC25A CDC34 CDC42EP3 CDCA4 CDH22 CDH5 CDIP1 CDK1 CDK2 CDK3 CDK4 CDK5R1 CDK6 CDK7 CDKL3 CDKN1A CDKN2A CDKN3 CDT1 CEBPA CEBPD CEBPZ CELSR3 CEMIP2 CENPE CEP192 CEP57 CEP68 CERK CERS2 CERS6 CES1 CES2 CETN2 CFLAR CGRRF1 CHAF1A CHD5 CHEK2 CHKB CHM CHN1 CIDEC CIRBP CISD1 CLCN2 CLDN8 CLEC2B CLINT1 CLIP3 CLN3 CLN8 CLSTN1 CLTB CNNM1 CNNM2 CNNM4 CNOT4 CNPY3 COA1 COASY COL3A1 COL5A3 COL6A2 COL8A1 COL8A2 COMP COPA COPB1 COPB2 COPS6 COQ7 COQ8A CORIN COX15 COX6A1 CPNE6 CPSF4 CPSF7 CPVL CRB1 CREBBP CREBL2 CREG1 CRELD2 CRIP1 CROT CRYZ CSDC2 CSGALNACT1 CSNK1G2 CSNK2A1 CSRNP2 CSTA CTAGE9 CTC1 CTDSPL CTH CTNNAL1 CTSL CUL1 CUL4A CUTC CWH43 CXCL10 CXCL12 CXCL8 CXCR4 CXXC4 CYB561 CYC1 CYLD CYP3A5 CYP46A1 CYTH1 CYTIP DAAM2 DAG1 DAP DAPK3 DARS1 DAXX DBT DCHS1 DCPS DCTN3 DDB2 DDIT3 DDIT4 DDR1 DDX18 DDX3X DDX42 DECR1 DELE1 DFFB DGCR2 DGKA DGKI DGUOK DHDDS DHPS DHRS12 DHRS7 DHX15 DHX34 DHX35 DHX58 DIAPH1 DIAPH2 DLAT DLD DLK2 DLX5 DMAC2L DMTF1 DNAI4 DNAJB1 DNAJB9 DNAJC11 DNAJC22 DNAJC28 DNAJC9 DNALI1 DNM1 DNMT1 DOC2A DOCK1 DOCK4 DOK2 DOP1A DPEP1 DPF3 DPP3 DSCC1 DSG2 DUSP22 DVL1 DYNC1I1 DYRK3 E2F2 E2F4 E2F8 E4F1 EBF2 EBNA1BP2 ECE1 ECPAS ECT2 EDC3 EDEM1 EDF1 EFCAB14 EFNA1 EFNB2 EGF EGFR EGLN3 EGR1 EHBP1 EIF2B2 EIF2B4 EIF3G EIF3K EIF3L EIF4B EIF4EBP1 EIF5 ELK3 ELL ELMO1 ELMO2 ELMO3 ELOVL6 EMC1 EMC8 EML3 ENAH ENO1 ENOX2 ENTPD3 ENTR1 EPB41L3 EPHA3 EPN2 EPRS1 EPS15 ERAP2 ERBB3 ERBIN ERMAP ERO1A ERO1B ERP29 ESR1 ETNPPL ETV7 EVL EXOG EXOSC5 EXOSC8 EXT1 EYA3 EYA4 EZH2 FAAP100 FABP4 FADS1 FAH FAIM FAM114A1 FAM193A FAM20B FAM216A FAM50A FAS FASTKD4 FBXL12 FBXL14 FBXL6 FBXO11 FCN1 FDFT1 FERRY3 FGFR2 FGGY FHL2 FHOD3 FICD FKBP14 FKBP15 FKBP3 FKBP5 FKBP9 FKTN FLI1 FLII FLNA FLOT1 FLOT2 FMR1 FOLR3 FOSL1 FOXG1 FOXI1 FOXK2 FOXO4 FRG1 FRMD4A FRY FRZB FSD1 FTH1 FTSJ1 FUCA1 FUT1 FUT9 FUZ FXR1 FZD2 FZD5 FZD7 GAA GABARAPL2 GABBR2 GABPA GABPB1 GABRA4 GAD2 GADD45A GADD45B GALNS GAN GANAB GARRE1 GATA2 GATA3 GCHFR GCNT1 GCNT3 GDI1 GEM GET1 GFAP GFI1 GFOD1 GFOD2 GFPT1 GFUS GGCX GGPS1 GID4 GIN1 GINS3 GIPC1 GJC2 GLI2 GLRX GLUL GM2A GMEB2 GMNN GMPPA GMPR GNA15 GNAI1 GNAI3 GNB5 GNG13 GNL3 GNPDA1 GOLPH3L GOLT1B GOSR2 GPALPP1 GPATCH2L GPATCH8 GPBP1L1 GPC1 GPC4 GPC5 GPER1 GPKOW GPLD1 GPNMB GPR157 GPR161 GPR176 GPR37 GPR4 GPRC5B GPSM3 GPX1 GRB10 GREB1L GRIN1 GRK5 GRM1 GSDMD GSDME GSE1 GSK3B GSTA4 GSTM2 GSTM3 GSTM5 GSTZ1 GTF2B GTF2E1 GTF3C3 GTPBP8 GTSE1 GYG1 H1-2 H2AC6 H2BC12 H2BC21 H2BC9 HAUS4 HBB HBP1 HCCS HDAC1 HDAC2 HDAC6 HDC HDDC2 HECTD3 HEMK1 HEMK2 HERC6 HERPUD1 HES1 HEXA HEY1 HGD HIC1 HILPDA HINFP HJURP HK1 HK2 HLA-DOB HLA-DRA HLTF HLX HMGA2 HMGCR HMGCS1 HMOX1 HNRNPA2B1 HNRNPK HOMER2 HOXA10 HOXA5 HOXC6 HP HPRT1 HPS1 HRAS HRK HS2ST1 HS3ST1 HS6ST1 HSD11B2 HSD17B14 HSD17B2 HSD17B6 HSPA1A HSPA4 HSPA6 HSPA8 HSPB3 HSPD1 HTATSF1 HTN3 HTRA1 HYOU1 ICAM1 ICAM3 ICAM5 ICE2 ICMT ID2 IDI1 IER3 IER5 IFIT5 IGF2R IGHMBP2 IKBKB IKBKE IKZF1 IKZF3 IKZF5 IL13RA1 IL16 IL1B IL1R1 IL1R2 IL1RAP IL1RN IL33R IL36R INPP1 INPP4B INSIG1 INTS5 IQCE IQCK IQSEC3 IRAK4 IRF1 IRF7 IRF9 ITCH ITGA3 ITGA8 ITGB1BP1 ITGB2 ITGB3BP ITGB7 ITM2B ITPKA JADE2 JCAD JMJD6 JUN KATNIP KCMF1 KCNAB2 KCNAB3 KCNB1 KCNIP1 KCNJ16 KCNK1 KCNK12 KCNMB4 KCNQ1 KCNV1 KCTD17 KCTD2 KCTD5 KDELR2 KDM3A KDM5A KDM5B KEAP1 KHDC4 KHDRBS1 KIAA0753 KIAA1549L KIF17 KIF20B KIF21B KIF2C KIF5C KIT KLF7 KLF8 KLF9 KLHDC4 KLHL21 KLHL9 KLKB1 KMT5B KRT16 KRT31 LAGE3 LAIR1 LAMA3 LAMB3 LAMTOR3 LANCL1 LARP1 LARP7 LBR LCN2 LDLR LEPR LGALS2 LGALS8 LGALS9 LIG1 LIMK2 LIMS1 LMBRD1 LMNB2 LOXL1 LPL LRBA LRP10 LRPAP1 LRRC32 LRRC47 LSM1 LSM3 LSM6 LSR LSS LTF LUC7L2 LYN LYPD3 LYRM4 LYST LYZ LZTS1 MACO1 MAD2L1 MAD2L1BP MADD MAFB MAGED1 MAGEL2 MAGOH MAGOHB MAK MAK16 MAL MAMLD1 MAN2B1 MAN2B2 MAN2C1 MAP1LC3B MAP2K5 MAP3K3 MAP3K7 MAP4K3 MAP7 MAPK8IP1 MAPKAPK5 MAPKBP1 MARCKSL1 MARK1 MARK3 MARK4 MAST2 MAST3 MB MBD1 MBD2 MBNL1 MBTPS1 MBTPS2 MCC MCFD2 MCM10 MCOLN1 MCPH1 MED12 MED14 MED22 MED23 MEF2C METAP1 METRN METTL2B MGAT3 MGAT4B MGLL MIA3 MICALL1 MIEF1 MILR1 MINDY1 MKRN2 MKS1 MLC1 MLEC MLLT11 MLST8 MLX MMP1 MMP2 MMP9 MMRN2 MNAT1 MNMIP1 MOB3B MOCS1 MOK MORC3 MPC1 MPDU1 MPPED1 MPV17 MPZL1 MROH7 MRPL16 MRPL17 MRPL23 MRPL35 MRPL42 MRPL46 MRPS35 MSH2 MSMO1 MSR1 MSRA MSRB2 MTCH2 MTFR1 MTHFD2 MTIF2 MTMR3 MTOR MTX2 MUC1 MUC5B MUS81 MVP MXRA7 MYBL2 MYC MYCBP2 MYCT1 MYLK MYO10 MYO1D MYO5A MYT1 NACA NACAD NADSYN1 NAGA NAT10 NAXD NBEA NCAN NCAPG NCAPG2 NCOA3 NCOA4 NCS1 NDC1 NDUFAF4 NDUFB6 NDUFS1 NEDD4 NELL2 NEU3 NFATC3 NFATC4 NFIL3 NFKB2 NFKBIA NFKBIB NFKBIE NFU1 NFYC NGRN NIPA2 NIPSNAP1 NIT1 NKAPD1 NLGN3 NLRP3 NMD3 NME3 NMI NMNAT2 NNT NOAZFP NOC2L NOC3L NOL12 NOP16 NOSIP NOTCH1 NOTCH2 NOTCH3 NOX4 NPAT NPC1 NPDC1 NPHP4 NPR3 NPY NQO2 NR0B2 NR1H2 NR2C2 NR2E1 NR2F2 NRAS NRBP1 NRCAM NRP2 NRXN3 NSD2 NSD3 NSL1 NUCB2 NUCKS1 NUDT18 NUDT9 NUP107 NUP155 NUP58 NUP62 NUP88 NUP93 NUP98 NUPR1 NXPH4 OGFOD2 OLA1 OLAH OR10H3 ORAI2 ORAI3 ORC2 OSGEP P2RX7 PACRG PACSIN3 PADI2 PAFAH1B1 PAFAH2 PAK1 PAK6 PALMD PARM1 PARP1 PARP2 PBK PCBP1 PCCB PCDH1 PCGF2 PCGF3 PCK2 PCM1 PCNP PDCD6IP PDE4A PDE6D PDE7B PDGFA PDHX PDIA5 PDK2 PDLIM3 PDPN PDXK PEBP1 PELI1 PER1 PER2 PER3 PEX11A PFKFB2 PFKL PFKP PGLYRP4 PGM1 PHGDH PHKB PHKG2 PHLDA3 PHLPP2 PHYHIP PI4KA PIGB PIGR PIGT PIH1D1 PIK3C2B PIK3C3 PIK3CA PIK3IP1 PIK3R3 PIN1 PIP4K2B PIP4K2C PITRM1 PJA1 PKIG PKNOX2 PLA2G15 PLA2G7 PLAC8 PLAGL1 PLBD1 PLCB3 PLCL1 PLEK2 PLEKHJ1 PLEKHM2 PLIN3 PLN PLOD3 PLPP2 PLPPR4 PLS1 PLSCR1 PLXNA3 PMAIP1 PNKP PNOC PNP PNPLA4 PNPLA6 PNRC1 POLD3 POLD4 POLE2 POLR2G POMT2 POP4 POP5 POSTN POU6F1 PPARD PPARG PPAT PPBP PPFIA2 PPIC PPIH PPOX PPP1CC PPP1R12A PPP1R1A PPP1R8 PPP2R2A PPP2R3A PRCP PRDX4 PRG4 PRKAB1 PRKAR1B PRKAR2A PRKCD PRKCH PRKCQ PRKX PRMT7 PROS1 PRPH2 PRPSAP1 PRR15L PRRC2C PRSS16 PRSS23 PRUNE1 PSMA1 PSMB9 PSMC6 PSMD10 PSMD12 PSMD6 PSME1 PSME2 PSME3IP1 PSME4 PSRC1 PSTPIP1 PTAFR PTCD2 PTGES3 PTGS2 PTK2B PTPN1 PTPN12 PTPN14 PTPN2 PTPRB PTX3 PURA PWP2 PXMP2 PYCR1 PYGL RAB11FIP2 RAB21 RAB25 RAB27A RAB31 RAB32 RAB4A RACGAP1 RAD51 RAD52 RADX RAE1 RAF1 RALB RALYL RANBP10 RAP1GAP RAPGEF3 RARRES1 RASAL2 RBBP4 RBFOX1 RBKS RBM14 RBM15 RBM15B RBM25 RBM6 RBMX RBP4 RCBTB1 RCBTB2 RCC1L REEP4 RELB REPIN1 RFK RFNG RGS1 RGS11 RGS12 RGS2 RHCE RHOA RHOC RIC8A RIGI RING1 RIPK1 RIPOR1 RLIG1 RLN2 RMC1 RNF111 RNF125 RNF25 RNFT2 RNMT RPA2 RPAP3 RPIA RPL24 RPL26L1 RPL28 RPL36AL RPL39L RPP14 RPP38 RPP40 RPS25 RPS3 RPS6KA4 RPS6KB1 RRBP1 RRN3 RRP1B RRP8 RRS1 RSL24D1 RSRC2 RSU1 RTCB RUBCN RUSC2 RUVBL1 RWDD2A RXRB RXYLT1 S100A4 S100A9 S1PR5 SACM1L SACS SAE1 SAT1 SATB1 SCAMP2 SCAMP3 SCAP SCAPER SCARB1 SCARF1 SCCPDH SCD SCN2B SCNN1D SCPEP1 SDC3 SDF2 SEC23A SEC24A SEC24D SEC61A1 SEL1L SELL SEMA3C SENP6 SERINC3 SERPINA7 SERPINB1 SERPINB13 SERPINE1 SERPINH1 SERTAD3 SESN1 SETD4 SETD6 SFN SFPQ SFSWAP SFT2D2 SGCB SGK2 SH2B3 SH2D2A SH3BGR SHC1 SHLD2 SIGLEC8 SIL1 SIRT1 SIRT3 SIRT4 SKIC2 SKIC8 SLC12A9 SLC14A2 SLC16A2 SLC19A2 SLC1A4 SLC22A17 SLC22A5 SLC25A12 SLC25A15 SLC25A4 SLC25A46 SLC27A2 SLC27A3 SLC2A6 SLC30A9 SLC35A3 SLC35A5 SLC37A4 SLC38A7 SLC48A1 SLC49A3 SLC67A1 SLC6A9 SLC7A4 SLC7A7 SLCO2A1 SLK SMAD3 SMAD9 SMARCA4 SMARCC1 SMARCE1 SMC4 SMCHD1 SMIM7 SMNDC1 SMPD1 SMURF2 SNAI2 SNAP23 SNAP25 SNAPC1 SNRNP200 SNRPB SNRPF SNRPG SNRPN SNTA1 SNX1 SNX11 SNX16 SNX6 SORBS3 SORD SORT1 SOS1 SOX2 SOX4 SPAG4 SPAG5 SPAG7 SPG11 SPOCK3 SPP1 SPRING1 SPTLC2 SPTSSA SQLE SQOR SRC SRGAP2 SRPRB SRR SRSF3 SRSF6 SS18L1 SSBP2 ST3GAL1 ST3GAL5 ST6GALNAC2 ST7 STAP2 STARD5 STAT5B STAU1 STEAP1 STEEP1 STIMATE STK10 STK38L STX12 STX16 STX4 STX8 STXBP1 STXBP2 SUGCT SUPT7L SURF2 SUSD4 SUV39H1 SYK SYNC SYNCRIP SYNE2 SYNGR3 SYNRG SYPL1 TACC3 TAF10 TAF4B TAF5L TARBP2 TATDN2 TBC1D17 TBC1D31 TBC1D4 TBC1D9B TBL2 TBP TBPL1 TBX2 TBXA2R TCEA2 TCTA TCTN1 TDP1 TEAD1 TEAD3 TENT5A TERF2IP TERT TF TFDP1 TGFB3 TGFBR2 TGS1 THAP3 TICAM1 TIGAR TIMELESS TIMM13 TIMM17A TIMM17B TIMM22 TIMP2 TIPARP TJAP1 TLN2 TLR3 TLR4 TM7SF2 TMED1 TMEM121 TMEM140 TMEM160 TMEM165 TMEM35A TMEM50A TMPO TMPRSS4 TMX1 TNC TNFAIP6 TNFRSF11A TNFSF12 TNIP1 TNS1 TOMM22 TOMM34 TOP3B TOR1A TP53BP2 TPM1 TPMT TPX2 TRAF3IP3 TRAK2 TRANK1 TRAPPC4 TRAPPC6A TRAPPC9 TREM1 TRIB1 TRIM15 TRIM36 TRIM46 TRIM52 TRIO TRIP10 TRMO TRMT1 TROAP TSC22D2 TSC22D3 TSEN2 TSKU TSLIG2 TSLIG3A TSPAN13 TSPAN3 TSPAN6 TSPAN8 TSPYL1 TSPYL4 TTC23 TTC31 TTK TTLL7 TTPAL TUBB TXLNA TXNIP TXNRD1 U2SURP UAP1L1 UBE2K UBE3A UBE3C UBQLN2 UBR2 UBR7 UBXN2B ULK1 UPF2 UQCRH USB1 USP1 USP10 USP3 USP32 USP34 USP6NL USP7 UTP18 UTP25 UTP6 UXS1 VAPB VASP VAV3 VCAN VGLL4 VKORC1 VOPP1 VPS35L VPS37B VWA5A WASF3 WASHC4 WDR12 WDR3 WDR7 WDR82 WDTC1 WIF1 WIPI1 WNT11 WNT4 WNT5A WWP1 XBP1 XPO1 XPO7 XPOT XRCC5 XYLT1 YIPF2 YPEL5 YTHDF1 YTHDF2 YWHAB YY1 ZBED8 ZBTB18 ZBTB35 ZBTB43 ZC3H12A ZC3H13 ZCCHC24 ZDHHC17 ZER1 ZFAND3 ZFP36 ZFYVE21 ZFYVE9 ZMPSTE24 ZMYM5 ZNF107 ZNF142 ZNF146 ZNF154 ZNF197 ZNF215 ZNF222 ZNF226 ZNF235 ZNF239 ZNF264 ZNF274 ZNF280D ZNF304 ZNF318 ZNF33B ZNF354A ZNF45 ZNF451 ZNF473 ZNF500 ZNF557 ZNF586 ZNF589 ZNF606 ZNF623 ZNF654 ZNF668 ZNF696 ZNF706 ZNF711 ZNF74 ZNF75D ZNF770 ZNF79 ZNF821 ZNF84 ZPR1 ZSCAN18 ZWILCH

Column: Table1.XLSX-target_module_dn_symbol-Module_down
Caption: Click here for additional data file
Genes (905): AARS1 ABCC2 ABCD2 ABCF1 ABCF3 ABHD4 ABL1 ACAA1 ACADVL ACAT2 ACBD3 ACKR4 ACOT13 ACOT9 ADAM10 ADAMTS2 ADAMTS8 ADAMTS9 ADGRA2 ADH5 ADI1 ADM ADO AFF1 AGPAT1 AKR7A2 AKT1 ALAS1 ALDH7A1 ALDOA AMOT AMPD1 ANGPT2 ANKRD11 ANXA5 ANXA7 AP3B2 APBA2 APIP APOL3 APP APPBP2 ARFIP2 ARHGAP1 ARHGAP32 ARHGEF12 ARL4C ARNT2 ARPP19 ASCC3 ASH2L ASPN ASS1 ATF1 ATF5 ATF6 ATG2A ATMIN ATP11B ATP1A2 ATP1B1 ATP2C1 ATP6V0A1 ATP6V0B ATP6V1D ATP6V1F AURKA B4GAT1 BACE2 BAD BAG3 BAMBI BBS9 BCAN BCL7B BEAN1 BECN1 BEST1 BIRC5 BLCAP BLMH BLVRA BLZF1 BMAL1 BMI1 BMP4 BNIP3L BPHL BRCA1 BZW2 C2CD5 C2orf68 C3AR1 C6orf47 CA2 CAB39 CALU CAMSAP2 CANT1 CAPN2 CASC3 CASK CASP7 CAST CAT CBFA2T3 CBLC CBR3 CCDC85B CCDC86 CCL16 CCNA2 CCNB2 CCND3 CCT2 CCT5 CD160 CD247 CD320 CD44 CD9 CDC20 CDC25A CDC25B CDC42 CDC45 CDCA4 CDK1 CDK14 CDK19 CDK4 CDK7 CDKN1A CDKN1B CEBPB CEBPZ CEMIP2 CENPF CERK CETN3 CFAP69 CGRRF1 CHAC1 CHAF1B CHCHD3 CHERP CHGA CHI3L1 CHIC2 CHMP1A CHMP4A CHPF2 CHST12 CHST2 CIRBP CIRSR CISD1 CKAP4 CLDN5 CLDN8 CLEC2B CLIC4 CLSTN1 CLTB CLTC CMC2 CMKLR1 CNDP2 CNN2 CNOT4 COASY COG2 COG4 COPB2 COPE COPS7A COX7C COX8A CPNE3 CPSF4 CREG1 CRK CRTAP CRY2 CSK CSNK1A1 CSNK1E CSRP1 CSTF2 CTC1 CTCF CTNND1 CTSL CUEDC1 CUL7 CXCL10 CYCS DAG1 DCAF10 DCHS1 DCK DCTD DDIT4 DECR1 DENND1B DERA DFFA DGCR2 DHCR7 DHDDS DHX15 DIPK1A DLD DNAJA3 DNAJB1 DNAJB2 DNAJB6 DNM1 DNM1L DNMT3A DNTTIP2 DOP1B DPH2 DPYSL2 DRAP1 DRG1 DTNB DUSP14 DUSP6 DYNLT3 DZANK1 EAPP EBNA1BP2 EBP ECD ECH1 ECM2 EDEM1 EED EEF1A2 EFCAB14 EIF4EBP1 EIF5 ELAC2 ELAVL1 ELOVL5 ELOVL6 ELP1 EML3 EML4 EMP3 EN1 ENOPH1 EPB41L2 EPHA2 EPRS1 ERBB2 ERCC8 ERO1A ETFB EXT1 FAH FAM114A1 FAM20B FANCA FASTKD5 FAT1 FBXL2 FBXO21 FBXO28 FBXO7 FDFT1 FFAR3 FHL2 FIS1 FKBP14 FKBP3 FKBP4 FLCN FLRT3 FLT1 FOSL1 FRY FUT1 G3BP1 GABPB1 GADD45A GALE GALNT10 GAREM1 GBX2 GCK GCLC GDF15 GFPT1 GIGYF2 GJA1 GLG1 GLOD4 GLRX GM2A GMNN GNA11 GNAI2 GNAS GNB5 GNPDA1 GOLT1B GPC1 GPR162 GPRC5C GRAMD1C GRB10 GRB7 GRN GRTP1 GRWD1 GSTZ1 GTF2A2 GTF2E2 GTF2H5 GTPBP8 H2BC12 H2BC5 HACD3 HADH HAPLN2 HAT1 HAUS4 HBP1 HDAC2 HDAC5 HEBP1 HEPH HIF1A HIF3A HK1 HK3 HMG20B HMGB3 HMGCR HMGCS1 HMOX1 HPS1 HPSE2 HS3ST2 HSD17B10 HSD17B11 HSF1 HSPA4 HSPA8 HSPA9 HSPB1 HSPD1 HTATSF1 IARS2 ICAM3 ICMT ICOSLG IDE IDS IER3 IFNAR1 IFRD2 IFT22 IGF2BP2 IGF2R IKBKE IL11 IL13RA1 IL17RB IL18R1 IL2RA ILK INPP1 INSIG1 INTS8 IPO13 IQGAP1 IQGAP2 ISG20 ISOC1 ITFG1 ITGAE ITGB1 ITGB1BP1 ITGB5 ITSN2 JMJD4 JMJD6 KAT6A KBTBD4 KCNJ2 KCNJ6 KCNK3 KCTD13 KCTD14 KDELR2 KDM1A KDM3A KDM5A KDM5B KDM6B KEAP1 KHDC4 KHSRP KIAA0513 KIF11 KIF20A KIF2C KLF3 KLF7 KLHDC2 KLHL4 KRT18 KRT23 KTN1 LAGE3 LAIR1 LAP3 LBR LDB1 LFNG LGALS1 LILRB5 LIN37 LIN7A LIPA LNPEP LPAR3 LPGAT1 LRP10 LRPAP1 LRRC36 LRRC41 LSM5 LSM6 LYPLA1 LYRM1 MACF1 MACO1 MAGED2 MAP3K4 MAP4K4 MAP7 MAPK1IP1L MAPK9 MAPKAPK2 MAST2 MBOAT7 MCM3 MCOLN3 MCUR1 MDK ME2 MEST METRN METTL1 MEX3C MIF MKNK1 MKRN1 MLEC MLLT11 MNAT1 MOSPD1 MPC2 MPZL1 MRPL12 MRPL19 MRPS16 MRPS2 MRPS7 MRTO4 MSMO1 MSN MT1E MT2A MTAP MTERF3 MTFR1 MTHFD2 MVP MXD3 MXRA7 MYBL2 MYC MYCBP MYL12B MYL9 MYO10 MYO1B MYOF MYOZ1 NCK2 NCOA2 NCOA3 NDNF NDUFA6 NENF NET1 NFKBIA NHLRC2 NHP2 NIPSNAP1 NIT1 NMT1 NNT NOLC1 NOP2 NOSIP NPC1 NPDC1 NPEPL1 NPTX2 NR2F6 NR3C1 NRAS NRIP1 NSMAF NT5DC2 NTAN1 NUCB2 NUDCD3 NUDT9 NUP133 NUP160 NUP205 NUP62 NUP85 NUP88 NUP93 NUSAP1 NVL OIP5 ORC3 OSBPL10 OVOL1 OXA1L OXSR1 P4HA2 PAF1 PAFAH1B1 PAFAH1B3 PAICS PAK4 PAPOLG PAPSS2 PAQR6 PARP1 PARP2 PCBD1 PCCB PCDH17 PCK2 PCM1 PCMT1 PCNA PDHX PDLIM3 PDPR PDS5A PECR PEG10 PEX16 PFKL PFN1 PGAM1 PGM1 PGRMC1 PHGDH PHKB PIGB PIK3C2B PIK3R3 PIN1 PIP4K2B PLA2G15 PLA2G4A PLA2G6 PLEKHG3 PLEKHH3 PLEKHM1 PLIN2 PLOD2 PLOD3 PLS1 PLSCR3 PMM2 PNKP PNMA2 PNP POGK POLB POLR1C POLR2I POLR2K POP4 PPARG PPIC PPIE PPM1D PPP2R1A PPP2R5A PPP2R5C PPP2R5E PPRC1 PRCC PRCP PRKACA PRKAG2 PRKRIP1 PRPF4 PRPSAP1 PRR7 PRSS16 PRSS21 PRSS23 PRUNE2 PSEN1 PSIP1 PSMB8 PSMB9 PSMD4 PSMD9 PSME1 PSME2 PSMF1 PSMG1 PSRC1 PSTPIP2 PTK2 PTPN1 PTPN12 PTPN21 PTPRF PTPRG PTPRK PTPRO PTPRU PUF60 PWP1 PXDN PXMP2 PYCR1 PYGO1 R3HCC1L RAB40C RAB4A RAD51C RAE1 RAI14 RALB RAN RAP1GAP RB1 RBM15B RBM34 RBM6 RFC2 RFNG RFTN1 RGCC RGS20 RGS9 RHEB RHOA RIC3 RMC1 RNASE1 RND3 RNF128 RNF31 RNH1 RNMT RNPS1 RORC RPA1 RPA2 RPA3 RPIA RPL24 RPN1 RPS4Y1 RPS6 RPS6KA1 RRAD RRAGA RRM2 RRP1B RRS1 RSU1 RTN2 RUBCN RUSC2 RUVBL1 RXYLT1 S100A13 S100A8 SACM1L SAR1A SBF1 SC5D SCAND1 SCARB1 SCARF1 SCCPDH SCGB1D2 SCN4A SCP2 SCRN1 SDC1 SDHA SDHB SEC14L1 SEC24C SEH1L SEMA5A SENP6 SERBP1 SERPINA5 SERPINE1 SETDB1 SGCB SGK1 SH2D3A SH3TC1 SHB SKIC2 SKIC8 SKP1 SLC11A2 SLC15A3 SLC24A2 SLC25A6 SLC2A6 SLC34A2 SLC35A1 SLC35B1 SLC35F2 SLC38A1 SLC38A7 SLC75A1 SLC7A5 SLCO1A2 SLIT1 SMARCC1 SMARCD2 SMC1A SMC4 SMIM7 SMNDC1 SNRPN SNX6 SNX7 SOCS7 SOS1 SOX17 SOX4 SPAG1 SPAG7 SPATA6 SPON2 SPR SPRED2 SPTAN1 SPTLC2 SQSTM1 SRPK3 SSB SSBP3 ST7 STAB1 STAMBP STEAP4 STEEP1 STK25 STMN1 STS STUB1 STX4 STXBP2 SUPT5H SUPV3L1 SUV39H1 SUZ12 SYPL1 TARS2 TAX1BP3 TBP TBPL1 TBXA2R TBXAS1 TCEA2 TCEAL4 TCERG1 TCTN1 TENT4A TERF2IP TES TFAP2A TFDP1 TFPI2 TGFA TGFB3 TGIF2 THAP11 TIMELESS TIMM17B TIMM9 TIMP1 TIPARP TLE1 TLK2 TLR3 TM6SF1 TM9SF3 TMCO1 TMED10 TMEM109 TMEM120B TMEM140 TMEM144 TMEM147 TMEM259 TMEM35A TMEM50A TMEM97 TNFRSF21 TNIP1 TNNI3 TOMM20 TOMM34 TOP2A TOPBP1 TP53BP2 TP53I3 TPI1 TPM1 TPST2 TRAF5 TRAK2 TRAPPC3 TREM2 TRIB1 TRIB3 TRIM52 TRIP11 TRIP13 TRNAU1AP TSKU TSPAN3 TSPAN4 TSPAN6 TSPYL5 TUBA1A TUBB6 TUFM TWF2 TXLNA TXNDC9 TXNRD1 TYMS UBE2A UBE2C UBE2L6 UBE2S UBE3C UBN1 UFM1 USP22 USP6NL USP7 VAPB VAT1 VDAC1 VEGFA VGLL4 VIM VPS11 VPS28 WASHC4 WASHC5 WDR62 WDTC1 WIPF2 XBP1 XPNPEP1 YBX3 YKT6 YME1L1 ZBED2 ZBTB40 ZDHHC6 ZFP36 ZFP36L1 ZFR2 ZMYM1 ZNF124 ZNF140 ZNF154 ZNF395 ZNF423 ZNF7 ZNF821
